Paper: PMC7026442
Source: Rummagene, which extracts columns of genes from supplementary tables. Genes are given as human symbols even where the study used another organism, and not in the table's order.

Column: 41598_2020_Article_57916.nxml--Genes_in_the_pathway
Caption: coefficients (β), hazard ratios (HR) and p-values from those analyses are shown in Tables 7–**10**  β coefficient, hazard ratio and p-values in univariate, multivariate and combined models of the identified genes that are common between WFs and GCβABCA4CNN2EGR2EGR3ENPP2FCGBPFHITHPGDIQGAP2ITGA5MTF1PMAIP1RBPJTHBS1TPD52L1TROVE2UFM1
Genes (8): AK4, ENPP2, FGFR3, HOXA5, KRT8, LEPR, PMAIP1, PRKCZ

Column: 41598_2020_Article_57916.nxml--Gene_symbol
Genes (17): ABCA4, CNN2, EGR2, EGR3, ENPP2, FCGBP, FHIT, HPGD, IQGAP2, ITGA5, MTF1, PMAIP1, RBPJ, RO60, THBS1, TPD52L1, UFM1
